Paper: PMC12355746
Gene lists read by software from the paper's tables and supplementary files (Rummagene). Names were converted to human gene symbols, whatever the organism studied; row order is not kept.

Column: 13073_2025_1520_MOESM1_ESM.docx-2-Human
Genes (21): GAPDH, THBS3, BAMBI, COL1A1, CCN2, SMAD3, EP300, BMP2, ACVR1B, TCEAL1, RPS6KB1, SMURF1, PPP2CB, TIMP1, SKP1, PTBP1, INHBE, PCNA, MYC, MAPK1, NAT10

Column: 13073_2025_1520_MOESM1_ESM.docx-3-Antibody
Genes (17): RPS2, SOD1, LIN28B, METTL3, TCEAL1, NAT10, TRMT6, NUCLEOLIN, IGF2BP2, PTBP1, SMAD2, GAPDH, SMN1, FTO, SOD2, SMAD3, ALKBH5
